Source: Rummagene, which extracts columns of genes from supplementary tables. Genes are given as human symbols even where the study used another organism, and not in the table's order.

Genes (7): CFH, HTRA1, ATXN2, ARMS2, LOXL1, THSD7A, AFAP1
Column: main.nxml-Table_3-Nearest_Gene

Genes (9): UTP6, MRPL21, PIAS4, SRSF2, ABCA1, ZSWIM7, UBE3B, RHPN2, MXRA7
Column: mmc2.pdf-6-Unnamed_1

Genes (8): PRKCE, LOXL1, LTBP3, GNL2, MVB12B, MEAF6, CADM2, CDKN2B
Column: mmc2.pdf-7-POA_ANGPTL

Paper: PMC12593574
